Gene lists read by software from the paper's tables and supplementary files (Rummagene). Names were converted to human gene symbols, whatever the organism studied; row order is not kept.

Genes (19): PZP, PSMG1, GABRB2, NPAT, TKTL2, PRKAG1, FRG2C, TRIM13, MIOX, FASTK, ZIC1, OR1D2, PTPRN, MED16, PARP2, ZNF789, FGR, KCNC1, CD101
Column: Table_1.xlsx-S7-Unnamed_48

Genes (19): DHRS2, GJC3, FHDC1, GABRG2, KCNAB1, FSTL3, RAD52, RPE, SEC22B, PRPH, KCNJ11, PRR5, OR3A1, TEX44, MTOR, MCM3AP, ABCB8, NRGN, USPL1
Column: Table_1.xlsx-S7-Unnamed_49

Genes (18): EFS, B3GALNT1, KCNQ1, TRMU, GABRP, PAXIP1, APC2, FUCA1, ABCG1, TWF1, KDM5A, TIGD1, MRPS31, CHD1L, OR3A2, RPL37A, NAF1, PAFAH1B2
Column: Table_1.xlsx-S7-Unnamed_50

Genes (15): PDE4DIP, SCNN1A, GLRA1, LAMTOR4, RARG, SH3D19, PANX2, IRF9, TNFSF10, P2RX1, LDHA, POU2AF1, ABCA7, IFI6, SLC4A3
Column: Table_1.xlsx-S7-Unnamed_51

Genes (17): CNTNAP2, PRMT5, KPNA7, B3GALT5, PPP2R1B, LDHC, GM2A, P2RX5, GMPS, UQCR11, PARVG, SLC2A3, SNORC, SLC11A1, GABRD, LRIG2, N4BP2L2
Column: Table_1.xlsx-S7-Unnamed_52

Genes (19): PTS, SBNO2, GIMAP2, GRK6, OLFM4, GALE, WDR4, CERK, RBM8A, SCN8A, SLC6A12, SPMIP2, SPACDR, LMO1, PAFAH1B1, ASB18, TM9SF1, TNP1, SLC33A1
Column: Table_1.xlsx-S7-Unnamed_53

Genes (17): FTCD, TNS1, SMARCD1, OR2F1, GPX3, SERPINF1, NECTIN1, EDDM3A, SLC6A13, GNB1, DCLK2, POSTN, EFCAB6, TSC22D2, LSP1, ARHGAP45, TSPAN2
Column: Table_1.xlsx-S7-Unnamed_54

Genes (18): MUC2, P2RY14, DHRS4, TMBIM6, BCAS2, GRIA1, HSF2BP, SHC2, VAMP1, TUBA4A, ALG12, SFN, PER1, RDX, TPK1, HSPH1, PRSS56, RBM46
Column: Table_1.xlsx-S7-Unnamed_55

Genes (17): RPS25, TEAD4, SMC4, TIMM13, VIL1, C4orf46, GRM6, RIPK3, GPR3, PFN1, SUGT1, WARS2, TFCP2, ZNF777, MUC6, CRELD2, RRP1B
Column: Table_1.xlsx-S7-Unnamed_56

Genes (18): SUPT16H, HK3, ZBTB48, TMEM176B, PIAS3, DIP2A, PITPNA, PDCD10, DAZAP1, TNFRSF1A, WNT6, CNMD, SC5D, SPDYE3, MYOD1, VDR, ADM2, TIGD4
Column: Table_1.xlsx-S7-Unnamed_57

Genes (17): FGF22, HMGN2, NAP1L4, XRCC5, SCN2B, REPIN1, WNT1, ACIN1, WBP4, POFUT2, POLR3C, TRABD, TMEM154, PLD2, HMMR, TPI1, RNF13
Column: Table_1.xlsx-S7-Unnamed_58

Genes (17): AKAP11, TXNIP, TULP3, PNPLA3, ZNF142, PRKAG2, WNT10B, SLITRK3, NELL1, HNRNPAB, HMGCL, SLC39A3, SCN4B, KHNYN, ICOSLG, RNF175, SERPINF2
Column: Table_1.xlsx-S7-Unnamed_59

Genes (16): AP4B1, SPMAP2, SDHD, NUCB2, SELENOO, TUBA1A, NUB1, HNRNPH1, EXOSC8, VWF, BACE2, NLGN1, SLC7A8, FZD5, HSPG2, POLR2A
Column: Table_1.xlsx-S7-Unnamed_60

Genes (17): HDAC10, LSM7, HTR1D, PLCH1, PHTF1, FGF23, PRSS48, ATP5MF-PTCD1, NGDN, HRH2, FNDC3A, CHPF2, ST3GAL4, SCG2, C2CD2, PSMB6, NUP98
Column: Table_1.xlsx-S7-Unnamed_61

Genes (17): RPA1, CUL3, TNIK, MFAP5, SLN, TRIM61, MBD3, SLC67A1, LRP10, RTL6, AAAS, NDST1, PDS5B, DNMT3L, WDR3, NCAPG2, HTR6
Column: Table_1.xlsx-S7-Unnamed_62

Genes (17): SORL1, SHISAL1, ID3, ZBTB21, VWA8, TINF2, FHIP1A, SOAT2, MIER2, CYP3A7-CYP3A51P, STK16, MAN1A2, SHBG, HTR4, USP5, WWTR1, DYNC2I1
Column: Table_1.xlsx-S7-Unnamed_63

Genes (16): SLC2A4, ENDOU, SRPRA, PDE3B, PCSK4, TIPARP, KLF7, ADAM30, IL12B, SHANK3, MLF2, ZC3H13, TNFRSF9, GIMAP4, OR10G3, UBASH3A
Column: Table_1.xlsx-S7-Unnamed_64

Genes (16): BRWD1, TUBGCP6, CD160, PIK3C2A, STMN1, KLRC4, SOX15, KRT75, OR10G2, ITK, ARHGEF26, FAM174C, TAGLN, GIMAP5, SPART, ADAM23
Column: Table_1.xlsx-S7-Unnamed_65

Genes (15): TECTA, GPR160, SLC37A1, SCAF11, KCNMB1, MFAP2, YBX3, TMEM176A, OR4E2, NBPF14, NRP2, PLEKHJ1, LRCH1, POLR2L, VAMP2
Column: Table_1.xlsx-S7-Unnamed_66

Genes (16): PSMA1, THY1, MTHFR, TP53, CDK5R2, BTBD2, DDX23, LMF2, DYRK4, PCBP3, LCP2, TRPV6, PTPN22, INTS6, SERP1, CIDEB
Column: Table_1.xlsx-S7-Unnamed_67

Genes (16): NBL1, GOLIM4, UBE2G1, SLC4A8, LTC4S, PHGDH, PHF21B, C21orf58, CD163, RNF126, CHMP4A, TRPV5, CNOT9, PSMD13, CKAP2, UPK2
Column: Table_1.xlsx-S7-Unnamed_68

Genes (16): RNF115, GPR171, TTLL4, NCLN, NPPA, YBEY, TRPV1, NUFIP1, MFAP3, ESPL1, GDF3, PTH, ZBTB16, ACTR3B, STXBP6, KLHDC7B
Column: Table_1.xlsx-S7-Unnamed_69

Genes (16): DAZAP2, TSPEAR, RNH1, SCHIP1, SPPL2B, CLSTN3, SLC39A2, NPPB, ZNF202, PNPLA5, YWHAE, MGAT1, ESYT2, NBEA, BOLA1, FARSB
Column: Table_1.xlsx-S7-Unnamed_70

Genes (14): PAFAH2, ZNF232, ZNF398, HAO2, NCAPD2, ABCB6, TROAP, EMC9, WDR18, CUL5, MRPL23, MSX2, RGCC, NMD3
Column: Table_1.xlsx-S7-Unnamed_71

Genes (15): ARPC2, KMT2C, ACP6, ZPR1, CLEC2B, YAF2, OR1A1, CDPF1, COMMD2, ZNF219, NPM1, MED4, REXO1, RPL27A, PAX7
Column: Table_1.xlsx-S7-Unnamed_72

Genes (15): TUBA1B, ZNF77, RSRC1, GPHRB, LPCAT3, SPEG, PDE6A, FAM3B, RPLP2, USP2, OR1D5, DNAJC15, GMPR2, GALNT11, PEX10
Column: Table_1.xlsx-S7-Unnamed_73

Genes (15): CELF5, KLRG1, SLC22A17, RIPK4, LMBR1, PEX14, ALG5, RAPGEF3, RPS13, LANCL1, PCSK7, PDGFRB, SELENOT, TRIM33, OR1E1
Column: Table_1.xlsx-S7-Unnamed_74

Genes (14): P2RY13, OR1E2, LRRC23, MAPK9, PGD, IKZF2, RRM1, RSBN1, MCRS1, TLE6, HAUS4, HTR3B, VPS36, AGPAT3
Column: Table_1.xlsx-S7-Unnamed_75

Genes (15): ZW10, FASTKD2, NOM1, OR1G1, PIK3CD, PRDM15, GALNT6, GDAP2, PHF11, C14orf119, EMG1, PROP1, SAA1, PLPPR3, GPR87
Column: Table_1.xlsx-S7-Unnamed_76

Genes (15): P3H3, UBE4A, LRRC61, ZNF556, SAA2, TMPRSS3, RNF31, OR3A3, OBSL1, PLA2G2A, MYNN, RARS1, TENT5C, FAIM2, UFM1
Column: Table_1.xlsx-S7-Unnamed_77

Genes (13): OR4F17, ST7L, SOHLH2, EIF5A2, RPS14, PLA2G5, COL18A1, DDN, DNPEP, AKAP3, EI24, RBM23, SLC25A11
Column: Table_1.xlsx-S7-Unnamed_78

Genes (14): TMUB1, SUCNR1, SGCD, TNS2, RAD51AP1, DOC2B, ABHD17A, FEZ1, KCNE4, SAA4, LRRC3, SLC22A15, PLOD1, ENOX1
Column: Table_1.xlsx-S7-Unnamed_79

Genes (14): EXOSC10, KRABD3, SLC6A7, RCBTB1, SPATC1L, KCNH3, PNKD, OSGEP, CTTNBP2NL, C2CD2L, SCARF1, KLF16, SCT, LXN
Column: Table_1.xlsx-S7-Unnamed_80

Genes (13): ANP32D, PPP1R8, OLFML3, CCNL1, TNK1, NUDT15, ARHGEF40, DOT1L, ABCA12, TSPAN9, SLC34A1, RBM7, SMPD1
Column: Table_1.xlsx-S7-Unnamed_81

Genes (12): TNFSF13, SLIT3, METTL3, PLSCR2, MPZL2, PRPF40B, IL17REL, TRIM21, GPALPP1, PRR4, PRKCZ, KISS1R
Column: Table_1.xlsx-S7-Unnamed_82

Genes (15): DENND2B, HYOU1, TNFSF12, DCLRE1B, PLSCR4, TMT1A, CNPPD1, LMNB2, SLX9, SUPT20H, AGAP3, SNCB, PHB2, LTB4R2, RAP1GAP
Column: Table_1.xlsx-S7-Unnamed_83

Genes (13): KLRK1, TM4SF5, SPARC, RHCE, STIM1, ATP5MG, LETMD1, NCEH1, VTCN1, STK36, RSPH1, THSD1, SDR39U1
Column: Table_1.xlsx-S7-Unnamed_84

Genes (14): RPGRIP1, RND1, OR9A2, SIKE1, ABCC8, RHD, ERC1, CYSLTR2, IFT80, SPINK1, UMODL1, MIDN, USP6, TREH
Column: Table_1.xlsx-S7-Unnamed_85

Genes (15): CEP164, GABARAPL1, STK10, DENND6B, SOFU1, R3HDM4, SPRYD7, SLC7A14, RABEP1, NDRG2, GMPPA, RPA2, RACGAP1, TAF10, TRIM45
Column: Table_1.xlsx-S7-Unnamed_86

Genes (15): NYNRIN, ZNF354A, EXPH5, MFSD1, COG6, SENP1, IFFO1, PIM3, RPL11, KCNAB3, VANGL1, TMEM259, SMARCAL1, TALDO1, TMEM139
Column: Table_1.xlsx-S7-Unnamed_87

Genes (15): TPGS1, FNDC3B, NOBOX, NAA16, AURKB, NECAP1, RPL22, TEAD1, REG4, PHLDB1, TCOF1, PDZRN4, HOMEZ, PRKAG3, CIMAP1B
Column: Table_1.xlsx-S7-Unnamed_88

Genes (15): FEV, REEP6, CHD8, TH, OR2A14, SIK2, RPH3AL, TTC1, DHH, CLEC4E, RNASEH2B, P2RY12, RPS6KA1, POLR3GL, PRR5-ARHGAP8
Column: Table_1.xlsx-S7-Unnamed_89

Genes (14): IZUMO4, LCA5L, DDI2, STC2, INO80D, TSPAN4, DHRS12, VEPH1, ARHGEF12, GALNT8, OR6B1, CCNB1IP1, FXR2, SYCE3
Column: Table_1.xlsx-S7-Unnamed_90

Genes (15): IRAK4, TNNI2, SCAMP4, C14orf93, SCNN1D, MPDU1, ZNF697, ANKZF1, ZBBX, IGSF5, SIK3, GPR162, OR2F2, ADAM19, RUBCNL
Column: Table_1.xlsx-S7-Unnamed_91

Genes (14): ADAT3, ZNF786, SDHB, FGF18, SPAG7, ABHD4, ASIC4, PROSER1, LRRC31, VSIG2, SIK1, TNNT3, CLEC2D, FKBP11
Column: Table_1.xlsx-S7-Unnamed_92

Genes (14): ACAP1, SQSTM1, CDADC1, KRT76, COPS7A, PHC3, SKI, ZNF554, BACE1, TPH1, MAB21L3, DOCK10, ASB10, EDDM3B
Column: Table_1.xlsx-S7-Unnamed_93

Genes (13): ATP6V0E1, GRIN3B, CAB39L, SLC2A5, CDH24, CSAD, TAS2R9, MREG, KIAA0753, H3C14, TRIM29, ARL14, PRSS58
Column: Table_1.xlsx-S7-Unnamed_94

Genes (14): PTTG1, RNF32, PECR, SLC9A1, CADM1, TAS2R8, ZNF57, CCDC70, TSG101, LIX1L, SPATA16, METTL17, BIN2, SGSM2
Column: Table_1.xlsx-S7-Unnamed_95

Genes (11): EIF2A, TAS2R7, SRM, POU2F3, CLEC10A, JSRP1, LIMA1, COG3, IL25, PDLIM7, PHLDA2
Column: Table_1.xlsx-S7-Unnamed_96

Genes (13): MYBBP1A, ZIC4, SYT6, TAS2R13, TUB, WDFY1, TCEA3, PPHLN1, THTPA, MOB3A, SETDB2, HINFP, CNOT8
Column: Table_1.xlsx-S7-Unnamed_97

Genes (13): TAS2R10, HDAC7, PRPF8, WEE1, OR4K5, ELOA, REXO2, HJV, HAND1, NYAP2, MISP, KBTBD7, HPS3
Column: Table_1.xlsx-S7-Unnamed_98

Genes (13): MED7, KIF1C, ACTRT3, ZNF143, TNFRSF1B, GIMAP8, OR11H2, ZDBF2, ANKRD35, PLK5, SLC38A2, EBPL, TAS2R14
Column: Table_1.xlsx-S7-Unnamed_99

Genes (14): ADAMTS2, ZNF195, OR4K1, MEDAG, TP73, OR8B8, CRYGN, USP37, C2CD4C, DENND2C, GFM1, KANSL2, CLEC4A, GABARAP
Column: Table_1.xlsx-S7-Unnamed_100

Genes (12): SLC38A4, OR8G1, IPO4, ZNF425, PPIAL4A, TNFRSF4, KBTBD6, ZNF214, CTDSP1, NLRP1, CLINT1, ING4
Column: Table_1.xlsx-S7-Unnamed_101

Genes (12): MAML1, TMBIM1, ZNF215, MRPL51, RAP1GAP2, ZBTB17, TIMM8B, KIF21A, TM4SF18, DCAF11, STARD13, C19orf25
Column: Table_1.xlsx-S7-Unnamed_102

Genes (15): CLEC1B, MED12L, OR4K15, N4BP2L1, ATP8B3, RNF25, SLC48A1, ZNF746, SLC30A2, NBPF11, KRTAP12-2, CAMTA2, OR8B2, RASSF7, JAKMIP2
Column: Table_1.xlsx-S7-Unnamed_103

Genes (14): DIRAS1, ATP6V0E2, KRTAP12-1, DCPS, NUDT17, EPSTI1, GFPT2, LMBR1L, CLEC1A, KDM6B, JPH4, LUZP1, CSRP3, MRPL44
Column: Table_1.xlsx-S7-Unnamed_104

Genes (15): OTOL1, PRDM2, KRTAP10-10, ZNF555, RNASE7, SMAGP, ATG9A, DDX25, ZZEF1, G3BP1, BBOX1, ARL11, SPAG17, RBM33, C1RL
Column: Table_1.xlsx-S7-Unnamed_105

Genes (13): TNIP1, DIP2B, WDFY2, PPFIBP2, CDON, RETREG2, HIPK1, KLRF1, GALNTL5, ERICH6, ARID1A, CBARP, RAB2B
Column: Table_1.xlsx-S7-Unnamed_106

Genes (11): IFITM1, PPM1L, GLB1L, SMG6, RACK1, TAPBPL, SIDT2, GIMAP7, AJUBA, NR0B2, NCKAP5L
Column: Table_1.xlsx-S7-Unnamed_107

Genes (14): ZNF467, WDR49, KRTAP10-4, MAGI3, OR6A2, MAGOHB, ZFHX2, TRAPPC4, SLU7, WSCD1, SMIM24, SPAG16, MYG1, MMP23B
Column: Table_1.xlsx-S7-Unnamed_108

Genes (14): KRTAP10-6, RGS14, SPA17, CSNK1A1L, CIMAP1D, ATG101, MMP23B, GIMAP1, CHPF, FAM90A1, TAFA3, LRRC34, CTDNEP1, DCHS1
Column: Table_1.xlsx-S7-Unnamed_109

Genes (13): KRTAP10-7, FXYD6, CARMIL3, ELP5, KCNAB2, RXFP2, NBPF15, CPLX2, NHEJ1, ADAMTSL5, EIF3F, SPATS2, PLEKHG6
Column: Table_1.xlsx-S7-Unnamed_110

Genes (14): FCN3, FAM124B, SHPK, TMPRSS9, SIAE, PPP1R3E, TEX26, ANKRD34A, STYK1, C7orf33, FAXDC2, KRTAP10-9, BRSK2, TMEM106C
Column: Table_1.xlsx-S7-Unnamed_111

Genes (14): H2AC21, KRTAP10-1, FAM114A2, PIP4P1, RPAP3, SPTSSB, FOXJ2, SLC6A5, TUBA4B, AIPL1, C11orf71, AKR7A2, NDUFS7, PRR20A
Column: Table_1.xlsx-S7-Unnamed_112

Genes (15): DNAJC22, TTC5, ALDH4A1, PPM1J, ITFG2, PEAK3, TAS2R39, ROBO4, DHX36, MICAL2, WNT10A, RNF167, KRTAP10-11, FAM216B, BTNL3
Column: Table_1.xlsx-S7-Unnamed_113

Genes (14): LACC1, TAS2R40, DHRS1, ADAMTS20, H3C15, EIF4G3, PRMT8, PLCD4, LMAN2, RPL22L1, SENP3, CTR9, KRTAP10-2, SLC35F2
Column: Table_1.xlsx-S7-Unnamed_114

Genes (12): KRTAP10-5, TMEM169, TNFRSF25, SPINK5, CMTM5, TAS2R41, ONECUT3, PARP11, RAB39A, OR1A2, SLC38A1, TRIM66
Column: Table_1.xlsx-S7-Unnamed_115

Genes (13): NAALADL2, CNPY1, HNRNPA1L2, MEX3D, BTG4, ANO2, RNASE11, SOX30, CSRNP2, TSPAN32, STK11IP, TNFRSF14, KRTAP10-8
Column: Table_1.xlsx-S7-Unnamed_116

Genes (11): IGSF10, PUS7L, TNFRSF18, PELP1, MOGAT1, FERRY3, TSSC4, MGAT4B, TPPP2, NXPE4, KRTAP10-3
Column: Table_1.xlsx-S7-Unnamed_117

Genes (12): B3GLCT, MISO1, USH1C, TIGAR, PER3, TTC12, TIMM22, B4GALT7, PARD3B, RNASE8, PRSS57, KRTAP12-3
Column: Table_1.xlsx-S7-Unnamed_118

Genes (13): FAM186B, MRPL52, KRTAP12-4, MAP3K6, DGKH, SYNPO, LPAR5, PRMT3, TRIM59, TCAF2, NKAPD1, AP1S3, TAX1BP3
Column: Table_1.xlsx-S7-Unnamed_119

Genes (13): TMEM117, SGPP2, RNF44, MINK1, IRAG1, DHRS3, ELMOD1, CCDC122, PSMB11, LINGO3, KRTAP10-12, AICDA, ZNF775
Column: Table_1.xlsx-S7-Unnamed_120

Genes (11): TRIM22, LRRIQ4, ABLIM3, VAMP3, OR4K14, RIMKLB, STOML3, TMEM198, FOXRED1, GEMIN4, TUBA1C
Column: Table_1.xlsx-S7-Unnamed_121

Genes (12): ZFAND2B, ALG10, THEMIS2, NBPF9, CLEC7A, OR4L1, IFITM3, ATG9B, SAMD7, MED31, SCN3B, HMGXB3
Column: Table_1.xlsx-S7-Unnamed_122

Genes (13): AADACL2, OR11H6, TBC1D9B, ERICH6B, SPON1, TAS2R60, H6PD, DERL2, BCL2L15, WNK1, SPRYD3, VPS11, CPO
Column: Table_1.xlsx-S7-Unnamed_123

Genes (13): H2BC18, ADIPOR2, GLOD4, ISG15, ATP10B, DEAF1, CTAGE6, CBY2, KLHL33, TEX12, GPR149, SLC61A1, MDH1B
Column: Table_1.xlsx-S7-Unnamed_124

Genes (12): YBX2, IPO7, MDP1, PLCH2, DLEU7, COX14, OR6V1, H4C15, CRTAM, NANOG, PLSCR5, N4BP3
Column: Table_1.xlsx-S7-Unnamed_125

Genes (12): FAM124A, ANKUB1, CROCC, OR2A12, FAF2, KANSL1L, HTATIP2, FITM1, WNT5B, ANKFY1, TMPRSS4, ZCRB1
Column: Table_1.xlsx-S7-Unnamed_126

Genes (11): DRC2, LEKR1, WWC1, INPP5K, IFITM2, OR2A1, CDCA3, METTL21A, IFT46, CEP104, REM2
Column: Table_1.xlsx-S7-Unnamed_127

Genes (12): TMEM212, PIMREG, CCNYL1, RHNO1, NOP9, FMNL3, TRIM3, PPIAL4G, DSCAML1, FBXW11, KLHL21, WDR86
Column: Table_1.xlsx-S7-Unnamed_128

Genes (10): PPIAL4D, ADCY4, LARP1, GSTK1, GRAMD1B, XAF1, SLC25A30, SLC35E2B, CERS5, NRIP2
Column: Table_1.xlsx-S7-Unnamed_129

Genes (9): RBP5, ZNF346, PCED1B, OR2A25, ZBTB40, C3orf80, ARHGAP20, SLC23A3, BORCS6
Column: Table_1.xlsx-S7-Unnamed_130

Genes (10): OR2A5, CCDC77, MFN2, TSSK4, LYVE1, USP28, SLC52A1, SIAH3, KRT71, GEMIN5
Column: Table_1.xlsx-S7-Unnamed_131

Genes (12): DHRS4L2, ACRBP, CCDC69, SRGAP2B, OR2A7, C11orf58, CARD18, LARP4, WRAP53, KCNRG, GPBAR1, CELA3A
Column: Table_1.xlsx-S7-Unnamed_132

Genes (9): TSPAN17, MRM3, PPIAL4A, PIKFYVE, WASF2, SPSB2, SLC2A13, AASDHPPT, TMEM272
Column: Table_1.xlsx-S7-Unnamed_133

Genes (9): OR4F3, PKP3, FREM2, PKNOX2, ANGPTL7, LRRK2, CRACR2A, VPS53, RNASE10
Column: Table_1.xlsx-S7-Unnamed_134

Genes (12): CFAP65, NCBP3, ABCG4, NEK5, FAM186A, HAVCR1, OR2A42, GPHRA, CACNA2D4, HNRNPR, HPS5, OR6S1
Column: Table_1.xlsx-S7-Unnamed_135

Genes (10): RRAS2, SRRM1, PPIAL4C, UNC80, CYFIP2, OR4N2, RHEBL1, CLEC6A, ROBO3, TSR1
Column: Table_1.xlsx-S7-Unnamed_136

Genes (12): RUFY4, OR4K2, CFAP68, SWAP70, CTAGE15, LYLDT1, PRELID1, C12orf57, DHX33, CNKSR1, H3C13, KCTD4
Column: Table_1.xlsx-S7-Unnamed_137

Genes (12): CATIP, ZNF641, TMEM52B, NHLRC3, DENND5A, OR4K13, IL17B, RUMY2, PLSCR3, IQCJ, UBE4B, RNF26
Column: Table_1.xlsx-S7-Unnamed_138

Genes (12): OR10AD1, MAD2L2, SIRAL1, MAT2B, PLEKHM3, OR4K17, NLGN2, H2AC19, OR2A2, RRP8, SLC2A14, SERP2
Column: Table_1.xlsx-S7-Unnamed_139

Genes (12): MRPL22, RUMY4, SERTM1, C2orf80, ZBTB4, NLRX1, SP7, PDPN, OR4N5, ARHGEF35, A2ML1, SIRT3
Column: Table_1.xlsx-S7-Unnamed_140

Genes (9): RESP18, GIMAP6, TLX3, MSANTD2, CXCL16, NUDC, KRT74, OR11G2, OR52A1
Column: Table_1.xlsx-S7-Unnamed_141

Genes (10): ASB8, ZNF862, MASP2, ARFIP2, DYTN, OR11H4, ALG9, KCNIP1, TRAPPC1, FBXL14
Column: Table_1.xlsx-S7-Unnamed_142

Genes (10): ALOXE3, SRSF10, VWC2L, RNASE9, CLEC12A, ZNF354C, CLMP, KRT72, NBPF11, SERGEF
Column: Table_1.xlsx-S7-Unnamed_143

Genes (8): RPL26L1, UTS2, NHERF4, ACTR3C, PRICKLE1, GPHRB, SRR, OR5AU1
Column: Table_1.xlsx-S7-Unnamed_144

Genes (10): MRNIP, NXN, BCDIN3D, ALG11, CLEC4C, OR10A3, JHY, NBPF15, RER1, POTEG
Column: Table_1.xlsx-S7-Unnamed_145

Genes (7): RCAN3, ALG10B, TIMM10B, MIS12, DCTN4, ZNF384, CCDC15
Column: Table_1.xlsx-S7-Unnamed_146

Genes (8): PPIAL4F, CPNE8, METTL16, LOC728743, ZAR1L, DKK3, TMPRSS5, DDX41
Column: Table_1.xlsx-S7-Unnamed_147

Genes (8): TTL, PIANP, NOP16, KRT80, PUS3, RBMXL2, OR11H12, PHF23
Column: Table_1.xlsx-S7-Unnamed_148

Genes (11): DCP1B, IQCJ-SCHIP1, SERPINE3, TLCD3A, RNASE13, PPIAL4E, PADI2, MFRP, NSG2, PGAP2, TAMALIN
Column: Table_1.xlsx-S7-Unnamed_149

Genes (7): UIMC1, C11orf21, OR4Q3, CTC1, BCO2, KRT78, LYPLA2
Column: Table_1.xlsx-S7-Unnamed_150

Genes (8): PITPNM3, TMPRSS13, RAB24, ANO6, TRPM5, PARK7, TAS2R43, OR4M1
Column: Table_1.xlsx-S7-Unnamed_151

Genes (10): ARID2, RNASE12, CCDC169, CTAGE4, TAS2R31, MSANTD4, NEURL1B, EMC6, CTRC, UBQLN3
Column: Table_1.xlsx-S7-Unnamed_152

Genes (9): POTEM, FAM193B, NBPF10, ACOT7, PRR20B, BUD13, TAS2R46, RNF141, RILP
Column: Table_1.xlsx-S7-Unnamed_153

Genes (7): AKR7A3, PRR20D, RPUSD4, CDHR2, BET1L, TAS2R19, HASPIN
Column: Table_1.xlsx-S7-Unnamed_155

Genes (9): FYRD1, TMEM253, SPEN, TAS2R20, PRR20E, SPDL1, ZNF740, CEND1, ZMYND15
Column: Table_1.xlsx-S7-Unnamed_156

Genes (8): CYB5R2, ZNF783, TAS2R50, CBLN3, UBASH3B, THG1L, KDM1A, CAMKK1
Column: Table_1.xlsx-S7-Unnamed_157

Genes (7): EMC1, ZC3H12C, CD163L1, NHP2, CDHR5, TMEM107, REDIC1
Column: Table_1.xlsx-S7-Unnamed_159

Genes (6): GXYLT1, KIF1B, ESAM, NAA38, RBM22, TOLLIP
Column: Table_1.xlsx-S7-Unnamed_160

Genes (7): ALKBH8, B4GALNT3, RNF130, NEURL4, TMPRSS12, ZDHHC13, PLEKHM2
Column: Table_1.xlsx-S7-Unnamed_161

Genes (7): NMUR2, OTUD3, USP47, KRT6C, ZNF594, FDXACB1, CLEC9A
Column: Table_1.xlsx-S7-Unnamed_162

Genes (6): KIAA1191, KAZN, HES7, C11orf52, KRT73, TRIM68
Column: Table_1.xlsx-S7-Unnamed_163

Genes (8): TIRAP, SPATA22, CAMTA1, UEVLD, NEDD8-MDP1, CLEC4D, C1QL4, ERGIC1
Column: Table_1.xlsx-S7-Unnamed_164

Genes (8): KRT79, DNAJC16, CLK4, CARD16, PIDD1, ACSM4, TXNDC17, BCL2L2-PABPN1
Column: Table_1.xlsx-S7-Unnamed_165

Genes (6): UBR4, TAS2R42, C1QTNF5, TENM2, GIMAP1-GIMAP5, SYT10
Column: Table_1.xlsx-S7-Unnamed_166

Genes (7): DPPA3, ATP13A2, SOX6, CNOT6, ANKRD33, PANX3, TMEM88
Column: Table_1.xlsx-S7-Unnamed_167

Genes (7): ZBED8, TARDBP, APOA5, NANOGNB, PARVA, SAT2, H1-7
Column: Table_1.xlsx-S7-Unnamed_168

Genes (7): CCDC169-SOHLH2, SMYD4, OR8S1, CELA3B, MMP26, NSD1, POU2AF3
Column: Table_1.xlsx-S7-Unnamed_169

Genes (7): AMIGO2, CNTROB, PIH1D2, AKIP1, GMCL2, CLEC2A, ICMT
Column: Table_1.xlsx-S7-Unnamed_170

Genes (6): PADI4, CLEC12B, NXPE1, C11orf16, KRT77, RMND5B
Column: Table_1.xlsx-S7-Unnamed_171

Genes (6): CYB5D1, CCDC184, NXPE2, RANBP17, TMEM9B, TMEM50A
Column: Table_1.xlsx-S7-Unnamed_172

Genes (5): STX12, NRIP3, PCYOX1L, JAML, OVCA2
Column: Table_1.xlsx-S7-Unnamed_173

Genes (6): SLC43A2, KBTBD3, ASCL3, CLIC4, CCNJL, FIGNL2
Column: Table_1.xlsx-S7-Unnamed_174

Genes (7): CWF19L2, DBX2, SH3TC2, SYF2, IQSEC3, CHRNA10, CYB5D2
Column: Table_1.xlsx-S7-Unnamed_175

Genes (7): HIGD1C, ZNF705A, POGLUT3, BACC1, CHD5, SLC17A6, PANK3
Column: Table_1.xlsx-S7-Unnamed_176

Genes (5): PNPLA2, ZFP3, LAYN, SZRD1, SAP30L
Column: Table_1.xlsx-S7-Unnamed_177

Genes (5): GGT6, PHRF1, LDLRAP1, TTC36, BTNL8
Column: Table_1.xlsx-S7-Unnamed_178

Genes (5): NOC2L, SCUBE2, DOK3, SPNS2, PATE1
Column: Table_1.xlsx-S7-Unnamed_179

Genes (5): ZBED5, C11orf65, ZFP2, FBXO2, WDR81
Column: Table_1.xlsx-S7-Unnamed_180

Genes (5): MPZL3, FBXO6, RUFY1, DNAH2, SIGIRR
Column: Table_1.xlsx-S7-Unnamed_181

Genes (5): RIC8A, PLA2G2D, RTN4RL1, CPEB4, HYLS1
Column: Table_1.xlsx-S7-Unnamed_182

Genes (6): PRR7, LRTM2, OR4F3, TMEM218, MRPL17, KCTD11
Column: Table_1.xlsx-S7-Unnamed_183

Genes (5): ANO3, OR4F16, HSPB7, TRPV3, SLC37A2
Column: Table_1.xlsx-S7-Unnamed_184

Genes (5): OR8B12, EPS8L2, FBXO38, ARHGEF16, SLC16A11
Column: Table_1.xlsx-S7-Unnamed_185

Genes (5): AHDC1, TRIM7, FBXO39, STK33, OR8G5
Column: Table_1.xlsx-S7-Unnamed_186

Genes (5): SMPDL3B, CHID1, TIGD6, SLC16A13, OR10G8
Column: Table_1.xlsx-S7-Unnamed_187

Genes (5): THOC3, OR51B4, SPNS3, SSU72, OR10S1
Column: Table_1.xlsx-S7-Unnamed_189

Genes (5): OR6T1, OR51B2, TMEM256, SPINK7, UBIAD1
Column: Table_1.xlsx-S7-Unnamed_190

Genes (5): OR52N1, TRIM52, PADI1, BCL6B, OR4D5
Column: Table_1.xlsx-S7-Unnamed_191

Genes (5): VMO1, PHYKPL, TLCD5, E2F8, WRAP73
Column: Table_1.xlsx-S7-Unnamed_193

Genes (6): OR51G2, CELA2B, SLC13A5, ANKK1, TRIM41, KLRF2
Column: Table_1.xlsx-S7-Unnamed_196

Genes (5): TMEM102, OR51E2, RNF214, ZNF593, BOD1
Column: Table_1.xlsx-S7-Unnamed_197

Genes (6): FOXR1, SBF2, PADI3, KLRC4-KLRK1, TMEM95, ZNF300
Column: Table_1.xlsx-S7-Unnamed_200

Genes (5): FHIP1B, ERRFI1, MYOZ3, SMTNL2, DRC12
Column: Table_1.xlsx-S7-Unnamed_201

Genes (5): BTBD10, SCGB3A1, OR8D2, RFLNB, FBXO42
Column: Table_1.xlsx-S7-Unnamed_203

Genes (5): PTPN5, RNF186, SFXN1, OR8B4, SPEM1
Column: Table_1.xlsx-S7-Unnamed_204

Genes (5): MXRA8, GPRIN1, MICAL2, GLTPD2, CENATAC
Column: Table_1.xlsx-S7-Unnamed_205

Genes (5): TRIM5, PWWP2A, HES2, TMEM225, INCA1
Column: Table_1.xlsx-S7-Unnamed_206

Genes (5): OR8D4, GPN2, C1QTNF2, SCIMP, NAV2
Column: Table_1.xlsx-S7-Unnamed_207

Genes (5): SCGB3A2, C17orf100, FBLIM1, SYT8, POU2AF2
Column: Table_1.xlsx-S7-Unnamed_208

Genes (5): SAAL1, CASZ1, PLET1, LIAT1, C5orf47
Column: Table_1.xlsx-S7-Unnamed_210

Genes (5): MED11, INTS11, CIMAP1A, PPARGC1B, BSX
Column: Table_1.xlsx-S7-Unnamed_211

Genes (5): LSM11, TMEM51, OR8B3, MRGPRX2, TNFSF12-TNFSF13
Column: Table_1.xlsx-S7-Unnamed_216

Genes (5): SLC36A2, HOATZ, SLC35G6, TRIM6, ATAD3A
Column: Table_1.xlsx-S7-Unnamed_220

Genes (309): S100A2, GZMB, CMTM7, NQO1, ARID5A, PTPRC, CSRP2, CDC42SE2, SLC2A1, NFIB, ENTPD1, MDK, CA12, ICOS, CNOT6L, SUSD3, CD247, MAGEA4, FGD3, EMB, MYC, CFH, F11R, CCR7, ICAM3, SLC7A8, CST3, EVL, PTK2B, PARVG, DENND1C, CD5, CCL5, SLAMF7, CTLA4, SH2D1A, CLMB, SPOCK2, STAT4, RASSF5, CCL2, PDCD4, SERPING1, IER3, EPCAM, C1orf56, INPP5D, CORO1A, PRKCH, SAMSN1, CD28, CRIP1, DOK2, STK4, UGT1A6, ARPC1A, DOCK2, RAC2, TRAT1, CD69, TSPAN6, CD3E, TNF, CD2, AOAH, LCK, BIN2, WIPF1, PIM2, PRKCB, APOBEC3C, GZMH, VCAM1, CXCR3, SRGN, CD8A, HAVCR2, PTPN7, C19orf33, CAPG, ANKRD44, CXCL13, CXCR4, DUSP2, IFNG, HLA-E, CD83, ARHGAP4, FERMT3, GLRX, CD3D, TNFRSF4, ITGAL, NRIP2, PTPN22, NFIA, MEIS1, LY9, GYPC, ADM, CCR6, ZNF331, GMFG, HCLS1, GPR65, GALM, MT1X, IL2RB, SLAMF6, BTG1, ARHGAP25, SDC1, FGFBP2, PARP8, RNF19A, TOX, APOBEC3G, PTP4A3, SIRPG, SYTL3, NR4A2, GPR183, PRELP, CYTH4, NEFL, MAGEA6, GNLY, ZC3HAV1, SLA, LAX1, ATXN7, PRF1, CD6, COTL1, CYTIP, IL10RA, ELF1, ITGB2, TSC22D3, IL2RA, OCIAD2, EVI2A, FRZB, LIME1, KRTCAP3, ZAP70, ABI3BP, CTSW, ARHGDIB, SELL, CD53, SATB1, AKR1C1, EVI2B, PPP1R16B, SIT1, GIMAP7, CD4, RHOF, CYBA, PRDM1, ABI3, ADAM19, GSTA4, STK17B, ARHGAP9, YPEL5, CST7, GPSM3, EFNA1, NCF4, PARP15, ALOX5AP, CYP4F11, TRAF3IP3, LIMD2, GBP5, C16orf54, PLS3, ZFP36L2, SEMA4D, CD96, CTTN, ARHGEF1, IRF4, LAPTM5, SMAP2, IKZF3, RGS1, CXCR6, ARHGEF6, GPX2, SELPLG, FNBP1, GZMK, DOCK10, MYO1F, LCP1, TPSB2, RAPGEF6, TYROBP, TNFAIP3, PIP4K2A, DOCK8, BCL11A, ISG20, ETS1, MAP4K1, TNFRSF18, AKR1C3, LSP1, HSPB1, SH2D2A, CREM, ITM2A, CD7, BTG2, EML4, ARID5B, CLEC2D, LCP2, TNFRSF9, SH3KBP1, OSGIN1, LAT, MTUS1, SERPINB9, TM4SF1, GNG2, CD8B, MYO1G, SASH3, DEF6, NME1, FYN, TIGIT, HLA-DPA1, SPINT2, RUNX3, GZMA, ITK, RBP1, IGFBP6, SELENBP1, IL7R, CTSS, IL21R, GATA3, IL32, ACAP1, SLA2, FCER1G, CD37, TAGAP, CD27, PMAIP1, RHOH, PLEK, TNFRSF1B, IKZF1, IL2RG, CYTH1, MFNG, CD74, SCPEP1, BIRC3, CBR1, DSTN, PTGER4, PIK3IP1, PYHIN1, LEPROTL1, PBXIP1, RNASET2, LPXN, CD84, ID2, CD48, LBH, CYFIP2, TXNIP, PGF, BATF, SKAP1, PDCD1, PHLDB2, KLRD1, TPD52L1, TSPYL2, NKG7, TBC1D10C, PFN2, MGAT4A, CFB, ITGA4, RNF125, UCP2, PDE4B, LTB, CD52, TTC39C, KRT15, PTGR1, P2RY10, COXFA4L2, HERPUD1, HLA-DPB1, HCST, CD3G
Column: Table_1.xlsx-S8-Immune_phenotype-related_genes

Genes (60): LGALS3BP, TNFRSF21, EHD2, IFITM3, SERINC2, GNG12, PTPRF, COL17A1, ANXA3, PTHLH, LTBR, LAMB3, NUPR1, DST, CDH3, SLC38A1, PDGFA, TNFRSF12A, JAG1, PTK2, CDCP1, TUBB6, PLAU, ASPH, TP63, PDLIM1, FRMD6, ITGB4, STON2, MT1E, SERPINE1, SNAI2, APP, CD59, TGFBI, PPP2R5C, LAMC2, ITGA6, FHL2, DSG2, LAMA3, SLC7A5, PDLIM4, TNC, CAV1, TNFRSF1A, TSKU, MPZL1, CD151, CAV2, LTBP1, GSTA1, CDH13, ACTN1, LIMA1, ADH7, PDPN, PTGFRN, PLEK2, IFI27
Column: Table_1.xlsx-S8-metabolic_phenotype-related_genes

Genes (238): TPM2, GEM, RAMP2, FHL5, GPC3, EPAS1, PRRX1, GGT5, PLN, CBLC, NRP1, MFAP2, WWTR1, CLDN7, IGFBP5, KIAA1217, PDGFRA, DAB2, SPP1, CDH6, VCL, TIMP1, RASL12, MYH11, COL12A1, KANK2, TGFB1I1, RBMS3, FKBP9, PKIG, OLFML3, SORBS2, GSN, PTK7, CTSK, THBS1, SGCA, FHL1, HMGA1, AKAP13, ANXA6, PPIC, FBN1, SORBS1, PDK4, LAMB2, MXRA8, MYADM, COX7A1, CNN3, COL3A1, PDGFRL, VAMP8, ITGA7, CLDN4, MFGE8, CLIC4, COL5A2, LAMA4, AKAP12, RASD1, IGFBP3, RGS16, COL14A1, STAP2, FXYD3, ISLR, SYNPO2, MYLK, EFEMP2, IL6, RIN2, FBLN5, NID1, SDC2, PPP1R14A, LRRC32, TFPI, ALDH3A1, FGF7, ZBTB16, LAMB1, IGFBP4, LUM, PTPRS, C1QTNF1, PRSS23, COL1A1, S1PR1, EFEMP1, SUSD2, BGN, BLVRB, CD248, DDR2, PTTG1, S100A4, AXL, PALLD, PMP22, ADAMTS4, TAGLN, ID3, ZEB2, CCDC80, MMP2, EPS8, STXBP2, ACTG2, PODN, TGFB3, CRIP2, DIO2, CXCL12, ESD, NR4A3, RGS5, THBS2, ESAM, PTPRK, RCN3, ANTXR1, DUSP10, DCN, GNG11, ELF3, GPNMB, TMEM98, DLC1, C1R, IGFBP7, TNS1, CRYAB, PDGFRB, FSTL1, DPT, FBLN2, COL6A1, TSTD1, NEXN, MCAM, JAM3, TPM1, FILIP1L, HEYL, COL1A2, HSPB6, MSRB3, RARRES2, SMOC2, SERPINH1, CPE, MT1M, FN1, RNASE4, TSC22D1, IDS, TMPRSS4, CNN1, APOD, GLT8D2, NNMT, RAB13, MYL9, CRISPLD2, COL15A1, MRGPRF, SLC2A3, EBF1, SOD3, SFRP2, TIMP3, GJA4, AEBP1, FERMT2, TMEM204, FBLN1, SGCE, MOCS1, A2M, CTHRC1, HSPB8, RGS2, PHLDB1, ANGPTL1, PDLIM3, ADAMTS1, GADD45B, VIM, SPARC, MAP1B, CALD1, OLFML2B, PCDH18, EFHD1, MGP, TGM2, TIMP2, RCAN2, UCHL1, FAP, COL6A2, SERPINF1, DPYSL2, PCOLCE, ID1, ARHGEF17, ENG, MFAP4, COL6A3, C1S, VCAN, AQP1, GPX3, PLAC9, POSTN, NHERF1, CYBRD1, TK1, COL4A1, SULF1, CASQ2, TSPAN4, MAPRE2, EDNRA, IFITM2, NR4A1, LGALS1, TCF4, AOC3, KLF6, DES, FMOD, ANGPTL2, SPARCL1, PFKFB3, COL4A2, ACTA2
Column: Table_1.xlsx-S8-tumor_stemness_phenotype-related_genes

Genes (12): ESD, MT1X, NFIA, SPP1, SH3KBP1, ICOS, LSP1, S100A4, THBS1, LGALS3BP, SLC2A3, DSC3
Column: Table_1.xlsx-S9-genes

Paper: PMC8739483 (part 3 of 3)
